Paper: PMC11968996
Gene lists read by software from the paper's tables and supplementary files (Rummagene). Names were converted to human gene symbols, whatever the organism studied; row order is not kept.

Column: 41467_2025_58370_MOESM1_ESM.pdf-2-Gene
Genes (17): AR, ARID1B, ATXN2, BCR, CREBBP, ETV6, FBXO11, KRAS, NCOA3, POLD1, PTCH1, RAD54L, RECQL4, SETD5, SETD6, TCF3, WT1

Column: 41467_2025_58370_MOESM1_ESM.pdf-3-Gene
Genes (19): ALK, FAT1, FLT3, GRIN2A, HLA-A, IDH1, IGF1R, IL7R, KMT2A, MAPK1, MSH3, NCOR1, NCOR2, PIK3C2G, PTPRS, RPTOR, SETD1B, SPEN, TERT

Column: 41467_2025_58370_MOESM1_ESM.pdf-4-Gene
Genes (44): ANKRD11, ARID4B, ASXL1, BCORL1, BLM, CREBBP, EED, EP400, EPHA3, ERBB4, FANCA, FLT1, FLT3, HLA-C, IDH1, INHA, INPP4B, LATS2, MAP3K13, MCL1, MED12, MGAM, MLH1, MST1, NF1, NOTCH2, NOTCH3, PALB2, PLCG2, POLD1, PRKN, RECQL4, RPS6KB2, SETD2, SLX4, SMG1, SPRED1, STAG1, STAT5B, TAP1, TCF7L2, TET2, WT1, ZFHX3

Column: 41467_2025_58370_MOESM1_ESM.pdf-8-MSK011_MSK162_MSK165_PNRC1
Genes (21): ANLN, AP3D1, APAF1, CD36, CKAP2, EGR1, H2AC14, H4C3, IL17RA, MDFI, METTL9, MS4A6A, MX1, NDUFS6, NUF2, RAB31, RASSF4, TASL, TP53INP1, TRAPPC2L, TUFM

Column: 41467_2025_58370_MOESM1_ESM.pdf-8-ZFP36L1
Genes (22): ALDH2, ALOX5AP, BCAT1, CDCA3, DTX4, DUSP3, GRWD1, H1-2, H2BC18, HLA-DOA, IL6R, IRAK1, MRPS18B, POU2F2, PSAP, RNASE2, S100A8, SFXN4, SIGLEC1, SMIM14, YDJC, ZMAT3

Column: 41467_2025_58370_MOESM1_ESM.pdf-8-Unnamed_0
Genes (20): AFF3, ANGPT1, AOAH, CHLSN, CTSZ, ECT2, FGL2, FTL, GPT2, HJURP, IER2, KNL1, LYZ, MEF2D, PSMA4, S100A9, S100P, STIP1, TNNT1, TNS3

Column: 41467_2025_58370_MOESM1_ESM.pdf-8-Unnamed_2
Genes (17): CA2, CAPG, CCNA2, DUSP1, LGALS3, MRPL12, MRPS26, NAV3, NRIP1, NUSAP1, PES1, PLPPR3, PPM1M, RRP12, TKT, VPS18, WDR4

Column: 41467_2025_58370_MOESM1_ESM.pdf-8-Unnamed_3
Genes (17): ANPEP, ANXA1, B2M, BTG2, CCDC43, CDK1, FOSL2, GINS2, JUNB, MRPL33, MYLK, NRIP3, RXFP2, SMARCA4, TESC, TIMM13, TIMM21

Column: 41467_2025_58370_MOESM7_ESM.xlsx-Figure6-cDNA_in_vivo_screen_raw_and_analyzed_data_are_available_in_Zenodo
Genes (19): BTG2, EGR1, ERG, ETS1, FLI1, FOSB, FOSL2, GATA2, JUN, JUNB, JUND, KLF2, KLF4, KLF6, LYL1, MEF2C, MYB, RUNX1, ZFP36L1

Column: 41467_2025_58370_MOESM7_ESM.xlsx-SupplFigure15-Unnamed_1
Genes (23): BTG2, EGR1, ERG, ETS1, ETV6, FLI1, FOS, FOSB, FOSL2, GATA2, JUN, JUNB, JUND, KLF2, KLF4, KLF6, LYL1, MEF2C, MYB, RUNX1, SPI1, ZFP36L1, ZFP36L2

Column: 41467_2025_58370_MOESM7_ESM.xlsx-SupplFigure19-Unnamed_1
Genes (73): ARID3A, ATF4, BCL6, BHLHE40, BPTF, CEBPA, CEBPB, CEBPD, CEBPE, CEBPG, CTCF, DDIT3, E2F1, E2F2, E2F3, E2F7, E2F8, ELF1, ELF2, ERG, ETV6, ETV7, FLI1, FOS, FOXM1, FOXO1, FOXO3, FOXP1, GATA1, GATA2, GCM1, GFI1B, HOXA9, IKZF1, IRF7, IRF8, IRF9, JUND, KLF1, KLF13, KLF2, KLF4, MAFB, MAZ, MBD2, MYB, MYBL2, MYC, NFAT5, NFIA, NFIC, NFKB1, NR2C2, NR3C1, NR5A1, PPARG, PRDM16, RUNX1, SP3, SPI1, SPIB, STAT1, TFAP2C, TFDP1, THRB, TP73, YBX1, YY1, ZBTB7A, ZEB1, ZNF148, ZNF43, ZNF83
